Paper: PMC7808137
Source: Rummagene, which extracts columns of genes from supplementary tables. Genes are given as human symbols even where the study used another organism, and not in the table's order.

Column: ao0c05408_si_002.xlsx-Table_S3-Unnamed_2
Caption: ao0c05408_si_002.xlsx
Genes (526): JCHAIN PSMB1 C8A CAMP USP14 C1R HSPG2 SPARCL1 HGFAC ANXA2 CRTAC1 DCD APCS TUBB KRT77 PRDX2 NEO1 SPP2 GPLD1 C1orf56 PDIA3 FGFR1 MYL6 DEFA1 HSPA8 SELENOP PLXDC2 MMRN1 CAPN1 BTK LDHB SFTPB PPIA S100A14 SBSN SH3BGRL PRDX1 CPB2 KPRP CTSG ITGB1 ARHGDIA RARRES2 AHSG MNDA RAB8B EFEMP1 CAP1 F13A1 C7 PRG4 DSP SERPING1 APOA1 F7 KRT2 ORM2 EIF4A2 PGP CCN2 ARPC4-TTLL3 CFH SERPINA10 SERPIND1 HAL MMRN2 ADH1B DBH SEPTIN6 LTBP1 KRT6B KRT78 FCGBP RAB8A SVEP1 SAA1 CFP PCYOX1 ANXA11 POF1B C6 DAG1 PLTP MARCO KRT27 SAR1A SERPINA6 LIMS1 CFHR5 BIN2 CTSS CAT COMP LCP1 LGALS1 ASAH1 BLVRB LUM APOM CFI CTSD AFP MYH2 ACTN4 PIP4K2A CALML5 ALOXE3 C1QC ECM1 HBB EHD1 LGALS3BP CDH5 C1QA PTPRS HPSE TUBA4A GAPDH KPLCE NRP1 PGLYRP2 ADIPOQ SELL FERMT3 IDH1 IGFBP7 APOA5 FGG ATP5F1A CDH13 GSN NHLRC2 CAPNS1 CAPZB LCAT CLIC1 CFL1 SERPINB3 PFKP ACTB NAPA DSC1 ALB F2 FLNA PEPD KRT14 CAVIN2 ALDOB C4BPB GKN1 F13B C8B ITLN1 OAF IGFBP1 F9 KRT31 AMBP CPN1 F12 LCN1 KRT6C OIT3 HSP90AB1 COL6A1 SERPINF2 C2 ADAMTSL2 APOB EEF2 GLIPR2 TPM4 ENPP2 ANGPTL3 HSPA9 GPX3 LCE2B MST1 LDHA PSMB5 ACO1 SERPINE1 AMY1A ST6GAL1 GNPTG PLG PLA2G7 HRNR TGM1 PTPRF UBB ORM1 APOC1 VAT1 AHNAK GSDMA CLU HMGB2 DSTN DMKN COL6A3 LTA4H KRT1 F8 MSN HSPB1 TNXB SLC4A1 C1S TPP1 ARG1 CREG1 ST13 PROC MAN2A1 IGFBP2 H2BC18 PCSK6 FN1 HSPA1B SERPINA3 SAA2-SAA4 AZU1 ADAMTSL4 COL18A1 AZGP1 DSC3 SERPINA7 C4A PCBP3 FBN1 PF4 PKM THBS1 VEGFC MBL2 CTNNA1 VASP TF LMAN2 PARK7 F10 KRT16 TREML1 APOA2 SERPINE2 CNDP1 MPO SERPINB12 HSP90B1 HSP90AA1 CFHR4 APOH APOC4 CA2 CPNE3 ASPN PZP PIGR PCOLCE C1RL EEF1B2 TGFBI FBLN5 MINPP1 ITIH3 PEBP4 MMP2 SERPINA5 KLKB1 MASP2 ITIH4 VWF IGFBP5 PRSS3 A1BG CP ICAM1 SHBG SPRR2E TFRC PSTPIP2 C9 GSTP1 ACTR2 CST3 BPI BASP1 CAPZA1 MASP1 CDH1 CDC42 FGB A2M PTGDS PIP VIM CRP PROS1 SERPINF1 SEPTIN7 S100A9 GC COLEC11 LTF C8G GP5 KRT13 MYH9 EXT2 APMAP ENO1 KRT80 CTSA SERPINA4 IGFBP3 LGALS7 ITIH1 ADGRG6 CDSN VCAM1 SPON1 IGLL5 FHL1 PDLIM1 TGFB1 PRDX6 NCCRP1 LYZ GLG1 LIPC VTN ILK ACTC1 CORO1A LOC102724971 IGFBP6 GFM2 MYL9 MAN1A1 DSG2 CLEC3B SPARC C5 CST6 HPX POSTN THBS4 MGAT1 C4B TUBB1 S100A8 TPM3 HBD TFPI PRSS1 EHD3 PLA1A SERPINC1 PARVB EEF1A1 ARPC2 TKT FCN1 TUBA1C PROZ RSU1 VCL KNG1 HP ARPC5 MMP9 FABP5 GLRX TNC HTRA1 PON1 MYL12A IL1RAP FGL1 IGF2 FBLN1 GRN SNED1 HBA1 TTR RAC3 LCN2 LRG1 FETUB RPS3 CD5L PGK1 TAGLN2 GALE UBE2V1 AFM PFN1 COL12A1 CFD RBP4 HRG APOE ALDOA SRGN S100A7 JUP IGF1 LPA CLSTN1 ATRN RHOA IGFALS BTD F5 TIMP1 KRT5 PPBP LECT2 CTSF PON3 CNTN1 LBP MSTN WARS1 OGN BLMH RAN SSC5D RPS14 TMSB4X TXN HSPA5 PKP1 PA2G4 CFHR2 NME1-NME2 KRT17 ADH4 CA1 PPIB C4BPA APOF S100A16 ATP5F1B TLN1 CSTA TIMP2 QSOX1 PCSK9 AGT YES1 FGA SRGAP2 APOC3 STIP1 BCHE FCN3 OGDH ASL PDIA4 ITIH2 IQGAP2 SERPINA12 CPN2 ANG CTSH C1QB BPIFB1 SFN UMOD PAMR1 VASN PYGL APOA4 FLG F11 HPR ANTXR2 CPA4 CETP KRT10 NME1 HABP2 APP GGH KRT6A CASP14 MIF C3 FLG2 SERPINA11 PLEK CFHR1 RAP1B CHAD IGLL1 B2M PDIA6 INHBC CD14 MYOC KRT84 KRT3 ARHGAP18 SERPINA1 KRT74 ADAMTS13 DSG1 ECM2 REG1A CFHR3 KRT9 TGM5 COLEC10 APOD PF4V1 PSAP SCGB3A1 FITM1 IGFBP4 H4C1 COL6A2 APOL1 CORO1C

Column: ao0c05408_si_002.xlsx-Table_S4-Unnamed_1
Caption: ao0c05408_si_002.xlsx
Genes (54): F10 PPBP F7 TUBA1C SERPINC1 FCN3 AZU1 HPSE TLN1 PON1 HP FGG GPX3 APP VIM HBA1 IGFBP6 PLEK FGB SPP2 ANG TFRC MYL12A MMRN1 LGALS3BP FGA CAP1 HRG TFPI CTSG S100A8 FERMT3 HPX THBS1 UMOD C1R TGFB1 MPO LTF RSU1 VWF MMP2 F2 C5 TREML1 C1S F13A1 CORO1A CFD DEFA1 PARVB APOA1 ACO1 PDIA3

Column: ao0c05408_si_002.xlsx-Table_S5-Unnamed_2
Caption: ao0c05408_si_002.xlsx
Genes (10): FGA HP FGG VWF TGFB1 FGB SERPINC1 HBA1 HPX LGALS3BP
